Source: Rummagene, which extracts columns of genes from supplementary tables. Genes are given as human symbols even where the study used another organism, and not in the table's order.

Genes (43): AOC2, AOC3, DLX1, DLX2, DLX3, DLX4, DLX5, DLX6, G6PC1, G6PC2, G6PC3, IGF2BP1, IGF2BP2, IGF2BP3, IGFBP1, IGFBP2, IGFBP3, IGFBP4, IGFBP5, IGFBP6, MPP2, NFE2, NFE2L1, NFE2L2, NFE2L3, NR1D1, NR1D2, OSBPL3, OSBPL6, OSBPL7, RARA, RARB, RARG, SLC4A1, SLC4A2, SLC4A3, SMARCD1, SMARCD2, SMARCD3, THRA, THRB, UPP1, UPP2
Column: 1471-2148-8-254-S3.xls-Blad1-HGNC_name
Caption: The protein family predictions in Ensembl database version 4**3**  Additional file 3Accession numbers, positional information and description of sequences used in the phylogenetic analyses  Click here for file

Paper: PMC2566581
